Source: Rummagene, which extracts columns of genes from supplementary tables. Genes are given as human symbols even where the study used another organism, and not in the table's order.

Genes (437): DEPDC4, STPG3, ZNF780A, BCL11A, PPP1R12C, MRPS17, MROH1, IFIT3, DNAAF5, SNX33, CARD8, USP21, NABP2, RAB19, SMIM30, MRPL53, ZNF250, CDIN1, MLLT10, ACTL10, TRPM4, IQSEC2, INTS15, TFCP2, FIZ1, EIF2B3, BSCL2, UGT2B15, TRIM35, KLHL26, TMEM80, ZNF75D, GMCL1, VDAC3, POLM, RBM12B, ZNF326, PPIL1, ORC3, PATZ1, ARHGAP39, C2CD4D, MYOM2, THEM6, POLR3B, STK36, UGT1A10, TMEM79, FBXL6, PPP1R26, AGAP3, STIM1, BCAR3, ZNF319, RCN2, KDM1B, COA7, MROH6, COQ9, PRKAR2A, SRRD, ZNF547, GNB4, CDAN1, GP1BA, C6orf120, MAZ, LARP1, DHX32, EEPD1, SLC25A19, PKD2, PSRC1, CAMKK2, NR1I3, PHETA2, NMNAT1, TACC3, EMILIN2, NBPF1, MBLAC2, MYEOV, WDR37, DMPK, ITPKA, DDX11, OBSCN, ZNF223, SPOUT1, SETD1A, TINAG, GARIN1A, DOCK1, ZNF839, LRRCC1, ZNF287, METTL17, UBE4B, NUMA1, TMT1B, ANKRD34A, PTPN18, RAVER1, NUDT16, ZNF142, SYT12, AP5B1, SAC3D1, MANEAL, PARP10, GAS2, ADISSP, EXTL2, PDCD11, TANGO2, NCLN, ADAT3, NR2F2, ZNF74, MSANTD2, TENM2, LRP3, FN3K, COP1, MST1R, CCNE2, NANOS1, SLC35C1, TTL, DEF8, FHOD1, RILPL1, PXMP4, HGH1, MSL3, PPM1H, NUDT18, THAP9, RRP1B, AFG1L, ACTR1B, RXYLT1, PDPR, FABP5, SP5, ZNF700, DVL1, RIMS4, GLB1L2, KLHL27, NOTCH1, H4C16, FANCG, PGS1, SLC25A42, ZDHHC14, ANKRD31, PEAK3, KLHL12, AMACR, MNX1, CDH26, BBS2, SIPA1L2, ABCC6, LZTR1, VPS52, PUS7L, C1orf162, MATCAP1, B3GNT6, KCTD18, ESRRA, TAB1, SPATA2L, ZBED8, UGT1A1, BAP1, MYO19, UCP3, ZNF816, NAPSA, TUBA1B, ACAP3, SLC35E2B, ABCB6, HARBI1, LONRF2, GALNT11, ZNF491, APBA1, TXLNA, DNAH3, GGA3, ERI2, MPIG6B, ZNF629, PLEKHG4, ELMOD3, TMEM253, STARD13, ZNF692, TAF6, DAPK1, MREG, ZNF768, AP3D1, EDC4, GTF2H2C, SLC39A13, PLCB3, FZD1, CADPS, RIOX2, MOAP1, LRTOMT, TTYH3, ZBED8L, THOC5, BRD3, TMTC4, TIMELESS, FAAP24, SETMAR, MADD, RAD52, CARS2, RABL6, KIFBP, MOCS1, XPC, SP6, MBD3, CHN2, DPP9, FLYWCH1, ZNF320, ARMC6, SPDL1, ZCCHC3, LRRC45, LRRC71, AXIN1, PLK1, DRC3, BEND3, C1orf116, KATNB1, ZSCAN29, MGME1, POFUT4, SIGMAR1, GCNA, IL17RE, TCOF1, AFAP1L2, AIFM3, ITGA10, LRRC14, BCS1L, PPP5C, FHIP2B, SUOX, ZNF37A, GSTA2, FBXL19, THSD1, NME2, CD1D, RAI1, RSAD1, TBCC, ZNF658, ASL, NDUFC2, HEMK1, FBXW12, CHD1L, PTCH1, ZNF671, MON1A, ENTPD6, OTUD7A, BTRC, TRIM41, SLC14A1, VLDLR, USP13, RAB40C, AGAP4, DPH5, PRMT9, TNS2, DOK3, CPT1B, HNRNPH3, PC, JRKL, VPS16, NUP42, CLBA1, NSMCE4A, SLC35B4, ZNF32, HES1, RTN4IP1, C1orf216, CPSF1, ABCB10, TRMT1L, ZNF334, CPVL, LIPT2, SLC9D1, HTATSF1, ZMYND15, SYTL3, CCDC51, STK11IP, BECN1, USP5, MID1IP1, PTK2B, LZTS2, SAMM50, MRPL15, C4orf36, EPN3, SLC10A1, CELSR2, NACC1, ARHGEF1, TARBP2, ATPSCKMT, TOR3A, RNF216, ADAMTS14, MCM3, TBC1D7, ZKSCAN5, ATP2C2, TECPR2, OLFM2, ACP6, ZBED5, WWC3, LTB4R2, DEAF1, ABCC10, BPHL, PPIP5K1, GTPBP3, RAPSN, NDOR1, USP20, NOXRED1, CCN4, LRRC66, MLYCD, SMIM32, ROGDI, CPLANE2, TNNI1, BRF1, USP19, FEM1A, PLEKHG6, ZNF28, DCHS1, REPIN1, LDB1, CARF, CERS2, AADAC, NHERF4, STRN4, CD58, ZNF30, ZNF91, SH2B1, CYB561A3, DYNC2I1, ABCC2, ADH4, SLC25A14, TUBGCP5, RCCD1, SLC38A12, PPP1R13B, PRR12, NPR2, TSSK6, AKNA, DHODH, RNF31, ZNF662, HIP1R, ATP6V0A1, RNF40, THEM5, UBE3C, SBNO1, TP53INP1, VSTM5, METTL3, SATB1, KLHL3, NHLRC1, STOX2, SLC26A1, ARHGAP44, MKS1, ZNF282, BRAT1, B3GALT6, CEP164, RAB3GAP2, RSPH4A, FGD5, ZNF480, FASTK, TMEM177, POLI, PELP1, NADK, EML3, PARS2, KCNK10, ZNF35, RAPGEFL1, HMBS, PPP6R1, PRRT2, ARHGEF18, CLUH, CRYGS, BORA
Column: ppat.1008851.s008.xlsx-DWN_aafA_genes_overlap-Unique_to_Jejunum

Genes (33): NNAT, WASHC2C, MALT1, SSUH2, SEMA6A, TMEM63A, CSRNP2, TOMM40, GRAMD2A, TBCD, GARNL3, SVIL, NCR3LG1, PLEKHS1, UAP1L1, ZNF384, ZNF57, STRIP1, TRAPPC10, SH3RF2, TNS3, RASAL2, NUP210, PLA2R1, PLEKHG2, LHFPL4, PHACTR2, ARRB1, ZNF608, POMGNT2, DYNC1H1, DMBT1, ZNF462
Column: ppat.1008851.s008.xlsx-DWN_aafA_genes_overlap-Unique_to_Ileum

Genes (1904): PRKCZ, SPTBN5, DMBT1, EEF1B2, ZNF816, ACER2, NIBAN1, GAS2L1, KLF13, STK11IP, ZNF175, LZTR1, NUDT16, SCYL3, ZNF547, ZNF395, RAVER1, SYNPO, KCNG1, SMCR8, ZNF250, ST3GAL6, RAPGEFL1, MROH6, MBLAC2, RHBDD3, CNNM1, POMT2, FOXM1, HOXB3, TASOR, SLC26A3, TAF6, CPVL, AQP11, GIMAP2, ZNF768, PITPNM3, CAPN15, HELZ2, DIS3L, PKD1, TOMM40L, SLC35C1, NSMAF, KCTD2, SATB1, GNA12, CTDSP2, DNAJC13, LRP1, CDC42BPG, FHIP1B, RAB11FIP2, PPP1R3G, ZNF48, MCM3AP, ABHD6, RBM45, POLR1A, BLNK, COX18, TBC1D14, DENND4B, ZSWIM3, CARD6, NSD1, TOPBP1, TNXB, NBPF11, SEMA6A, FYCO1, PPP1R13B, TOM1L2, ERCC6, ANKRD34A, NACC2, TMEM184C, ZNF106, FAM13B, POFUT3, EPHA10, MEGF11, MKNK2, SCARF1, MAN2A2, PIK3R1, ABITRAM, NCLN, KIFBP, TECPR1, RTN4IP1, AGRN, RPUSD2, BEND3, IQANK1, USP34, BPNT1, PHETA2, TSC2, DAPK1, KITLG, GALNT10, KALRN, WDR37, ALAD, SEC24C, THSD1, RIMS4, ZSCAN30, THEM6, ZNF852, PLB1, HPS6, NBN, POFUT1, NUDT12, BRF2, C2CD4D, PKDCC, NCOR2, MPHOSPH10, ZNF384, NR2F2, CYB561D1, TMEM184A, ZKSCAN1, ZSWIM9, KLHDC3, PCNX3, CHAD, FAN1, IP6K1, NFATC3, REXO1, C1orf216, TRIM56, MLLT6, PTPN21, RARS1, VSIG10, LZTS3, TRIM68, CD52, PYROXD2, RAI1, SMC6, TRIM66, PLCG1, RPAP1, RBMX, MYOM3, TARBP1, NKAPD1, EMILIN2, INTS12, RALGPS2, INTS13, HGH1, VPS26B, TFCP2, OPA3, RXYLT1, PMS2, LYPD6, MROH1, ZNF786, ZFP41, CCL14, KLHL23, ZNF845, SLX4, ZNF124, PKD2, MAFK, TKFC, CYP3A4, WDR36, GRK2, PHLDB1, NCBP1, THNSL1, EBNA1BP2, FKTN, MAVS, AKT2, TUBAL3, PTPRU, ATP2A3, OXSM, ZNF790, NATD1, PCDH1, FCGBP, HSPA4, CSTF2T, SMG5, QNG1, TSR1, CMTR2, XPO7, PSD4, BPHL, PLA2R1, DRC3, MAPKAPK3, TYSND1, MLXIP, ZSWIM8, NPHP4, HBS1L, SLC25A20, ACVR2B, BCR, CUEDC1, PSD3, ZNF552, ZCCHC14, LYNX1, RIMKLA, ZFP64, PXMP4, NOL6, TMPRSS3, MST1R, KHK, AJM1, C9orf40, NOP9, CPSF1, SLC27A4, ZNF276, CD99L2, DERA, PPARGC1B, DVL1, CPS1, FABP5, AFAP1L2, HSD3B1, AIFM3, UCK2, PSKH1, CENPV, GCNT4, ZNF616, MANEAL, RBP5, GNB4, STIM1, DCPH1, MIOS, PARP10, ZNF614, PTER, KBTBD12, ZNF780A, ZFTA, TET3, ZNF383, COQ9, MYO1A, CNIH4, FAM217B, TMEM253, LRRC66, CUL7, TSHZ1, IGSF5, EVPL, ESRP2, SUOX, NSMCE4A, STAG3, RIC8A, TMPRSS6, WDR48, PEX11A, WDR70, L3HYPDH, FBXW12, UNC119B, NCAPD2, ARSG, MEST, MAZ, PLCL2, TRMT10A, AKNA, CPLANE2, ZNF439, BOP1, SAC3D1, MMP24, TRIM65, ACE, STAB2, RWDD2B, AGAP1, SNX8, TNRC18, ZNF45, RGS2, NME2, PHKA2, KIF13B, MEPCE, DGKZ, TOMM40, ALG11, SMIM5, REPIN1, EHMT2, CITED2, ACACB, PDXK, ACY1, AGGF1, MRM2, NEMF, ANKRD46, KCNJ14, TFIP11, ENC1, SMAP1, KIAA0513, HIC2, RPS6KC1, MCF2L, ATXN1L, SLC25A36, MFNG, KCNMB3, MTMR3, MTERF3, ZSCAN29, GPR153, TBC1D4, GCFC2, EXOC7, BAHCC1, MTOR, HERC1, WSCD1, TMEM94, PTPN3, DAGLA, ITPR2, BTBD10, NEURL1B, MPIG6B, UBE4B, EIF5, CLOCK, RAB3D, PNPLA6, RAD52, MLEC, LMTK1, DGKQ, KIF21B, CDC42BPB, RASSF10, MTIF2, PSMD1, PLEC, CLCN7, FOLH1, MRM1, PYGB, LTN1, MS4A8, SNX6, CEP295, H2AC11, MT1A, IRAK1, TARBP2, CEL, RPS6KA4, GCN1, MGAM, ZNF717, KCNC3, UBTF, BECN1, THAP9, STK36, PIP4K2B, TFDP2, ZNF480, CSTF1, PINK1, ZNF608, NLRX1, MRO, ERAP1, DIP2A, DLGAP5, FDPS, HTT, ATP13A2, CCDC88C, SLC10A1, TFCP2L1, THOC5, POFUT4, ANKZF1, FBXL6, KLHL42, STPG3, ARRB1, ZNF326, ZZEF1, KLHL31, SCAND3, FOCAD, SAMD13, PLEKHA7, PGBD2, FANCG, TMEM168, DEAF1, DYNC2I1, ICE1, NMNAT1, NOP56, PHACTR2, ZNF33B, POLR3H, ZNF839, ATP23, MLANA, XYLB, PTPRB, LRP3, CASZ1, UNC5B, ARHGAP39, TMEM171, SETD1A, CASP5, PITPNM2, LRATD1, CLCN2, MYO7B, POLR2B, ZC3H7B, ARHGEF18, CRACDL, ZNF225, ERI2, UGT2B11, RNF40, GEMIN5, PARS2, ZC3H14, AGAP4, ANKS6, STK35, HARBI1, ZBTB3, LLGL1, IL6R, ACVR1B, SOX12, AASDHPPT, WDR3, JRKL, NOXRED1, FLRT3, PPP4R3B, PEAK3, HEATR4, TTC28, UGT1A1, CLIP3, ZNF44, LIAS, THADA, CHURC1, SPHK2, APPL1, ZNF33A, MPRIP, OSBPL7, B4GAT1, UGT1A10, KANSL3, ZNF274, BRD3, TMEM177, HENMT1, DPP9, HIP1R, BTC, ZNF846, ZNF629, ACTL10, RAD50, PLEKHA2, FZD1, LRRC71, ZNF671, CMTM4, CDC40, MYO9A, GART, TMEM129, ILDR1, NEK1, MANEA, ZGPAT, GNL3L, KCNAB2, CARF, AP3D1, USP21, CHD1L, ZNF721, TRPM7, PTPRF, RNASEL, PPP1R12B, NOL8, BORA, PI4KA, REXO4, SORT1, ATP8B2, ANKRD16, C2CD2, NHLRC1, ADCY3, POLD1, RNF20, ZHX3, ADAMTSL4, USP5, SLC30A5, UTP23, SULT1C3, SP6, SCRIB, ACAP3, MBNL3, RASAL2, ARL4A, SCRN1, IRS1, DPY19L3, NAGPA, ZNF445, BLTP1, INAVA, VPS16, MME, LRRC20, NVL, PPP1R10, RB1CC1, SBF1, DDX11, MAPKAP1, ZNF285, ZNF662, SLC26A1, ZNF488, ENTPD1, DNMT3A, MAPDA, AP5M1, HPS3, MON1A, NUDT18, ZNF605, RHOBTB2, INTS3, SENP8, TSTD2, TNRC6A, PLCH1, PTAR1, TMEM229B, NUP155, NOA1, RAB19, DFFB, AVIL, SNX33, C11orf86, XYLT1, ZNF117, TONSL, ITPRIPL2, ABHD15, HECTD3, CIC, SLC25A34, TBC1D2, TTC7A, ABCC6, OSGEPL1, ZMYND11, GRAMD4, PMM2, KLHL27, AKAP13, METTL18, HEMK2, PCNA, ICE2, TBC1D13, CLP1, MRPS17, STRADB, KDM1B, PLXNA3, SYDE2, TRIM27, ZNF223, LASP1, MAMDC4, GCNA, LZIC, ZNF75D, TLR5, ABHD5, MYCBP2, ENTPD5, SLC27A2, RBFOX2, POLG, ATRN, MGAT3, UGT2B7, ZXDC, KBTBD4, AQP7, PLCB3, INTS10, SYT12, PEAK1, IQSEC2, RCCD1, TOR4A, ZNF700, ZNF551, EEF2K, GLB1L2, ZNF32, ZNF253, TMTC4, MYBBP1A, ZNF770, PDPR, FHIP2B, TMEM25, KIAA0586, IFRD2, PLK1, SPOUT1, TRIP11, ZSCAN20, RAB40C, NABP1, CNOT7, C1orf116, CHD9, PCF11, CROT, FOXA1, HEMK1, ARHGEF1, MUC3A, UGT2B17, KCNC4, BICD2, ZC3H15, BAMBI, KHNYN, MTO1, UBA7, ANKRD31, TMEM138, HACD3, ACSS1, TXNIP, STX19, TK2, MTRES1, UBN1, STARD13, LRRCC1, LTK, MICAL2, TDP2, NMT1, TINAG, UAP1L1, ZNF287, PRKDC, CILK1, PC, ZNF16, CERK, EIF4EBP2, DMD, SLC25A12, SLC25A14, PRKG2, AKAP3, RNF216, NWD1, NCAPD3, TRIM17, NUP37, TBCD, PPARA, INTS7, CEP126, PSMC1, NHERF4, KCTD18, DNAH12, FGD5, ITPR3, KCNE3, POM121, TBC1D9B, TRPV1, MOCS1, TMT1B, ELP3, PSPH, LRP5, UBL4A, GGA3, NEK10, VSTM5, NANOS1, FIZ1, LRTOMT, MT1H, NYNRIN, CADPS, H4C16, ANKRD44, NBPF9, PLEKHG2, ZNF396, ZBTB14, SLC4A2, SNUPN, ZNF607, ESCO2, SLC36A1, PPCS, RBSN, ATXN7L3, ZFP3, DLG5, ABCA2, DGKD, CYB561, MEGF8, GMCL1, ZNF594, CYP2R1, PDPK1, GPATCH11, CEP290, MAU2, TADA2A, WBP4, SNX15, LRCH4, CAMK2G, CSPG4, MAOB, DHX29, MKS1, EDC4, EPN3, CERS2, ZNF30, CLCN5, DIRAS2, KATNB1, WDR5B, GP1BA, CUL9, GOLGA3, STRIP1, MZF1, ABCC2, POLE, ATPSCKMT, TRMT1L, PEX5, CCDC9B, LCMT2, SIRT4, PPFIBP2, SMYD4, CFAP410, DHFR2, BLTP2, ZNF320, CRAMP1, MOAP1, ZNF514, BTRC, ZNF23, DCAF6, NOMO2, MLYCD, ZNF180, PLEKHS1, SHPRH, SLC14A1, MRPL15, ZNF862, FAAP24, MFHAS1, GPAA1, NUP210, ZMYND15, CCDC17, ZNF491, LARP1, CPT1B, ABCB9, ZFP30, NAAA, SLC9A3, LIMD1, RAB11FIP5, KIAA1143, TTC12, NOMO3, DCAF13, C6orf120, KIF1B, TBC1D30, SH3TC2, RAD18, ELOVL6, RIOX1, RETSAT, GALNT4, MAT2A, ZNF740, QRICH2, CTIF, MYH14, SLC9D1, HECTD1, SMG6, PRRT2, ARHGEF11, RECQL5, CYTH3, ZBTB42, SOS2, CAMKK2, ARAP1, FASTKD1, KLHL3, TMEM63A, ATG16L1, GPRIN1, GIGYF1, SH2B1, IFNE, PPM1F, CCDC144A, MGAT5, PRLR, FAM168B, CHRM3, CAMK1, THRA, AMFR, RAB11FIP3, SLF2, SLC25A13, ZNF813, MFSD6L, DEF8, ZNF619, NGLY1, MYO19, KLHL36, MADD, SLC22A23, SREBF2, ZNF219, MAP3K14, SHLD2, KBTBD3, LASP1NB, SKP2, SEMA4F, PGPEP1, CELSR2, OAT, USP35, MYEOV, MTCL1, TEX261, ZNF181, TRPV2, KLHL18, SIKE1, KIAA1549L, GARIN1A, NEU3, LIMS2, ISX, TMEM245, MOCS2, PIP5K1C, KCNK10, ABCC10, PLEKHG6, NSL1, PLEKHA6, DMPK, PTCD2, CSRNP2, ZNF160, PCLO, FERRY3, BTBD9, PPP1R26, PLEKHH1, PRRC2A, HDAC4, HHAT, OPLAH, FSCN2, SMG8, TMEM140, NUMA1, ZSWIM5, EDEM3, FANCC, LUZP1, TXNDC5, ZNF468, GUF1, RBM12B, FN3K, ANKEF1, LSS, ZBED8L, ATP2C2, RIOX2, CEBPZ, ABR, KBTBD8, TGFBR2, RGP1, CEP170B, AQP10, KCTD20, FAM151A, ESYT3, ZNF783, AGPAT3, AFG1L, DIDO1, TLN1, UFL1, CDH26, KIF5A, THEM5, DOK3, LZTS2, IVNS1ABP, PLIN2, PUS7L, ZNF689, TTN, AKR1B10, RTP4, CEBPA, ESRRA, FER, SSUH2, TTC27, USP45, SNX2, DPH2, NR1H4, MDN1, SGK2, SPATA2L, ANKRD52, NF2, ZNF91, LDB1, GARNL3, AXIN1, ACACA, TIMM21, KLHL7, INKA2, CCT5, ZNF780B, NEK9, ARL11, KLHL12, PRRC2B, LRRC45, FBXO9, UGT2B15, CDAN1, RBL2, TRAM2, SAMD12, TRMT61B, ORC3, RUSF1, PHYKPL, USPL1, PRMT9, KDM4A, FMO5, MFAP4, KSR1, SI, ATPAF1, EPHB6, PRMT6, APBA1, ZNF696, USP22, RALGAPA2, PHRF1, PPP5C, CHDH, COG2, PLCXD2, SETD1B, EIF4B, STRN4, DHFR, TMEM139, STOX2, SMIM31, HYLS1, C2orf72, EXTL3, TCN1, ZNF281, MTRR, AIRIM, TUBGCP6, ARPIN, NDST1, EIF3L, ZKSCAN5, FLYWCH1, DISP1, DPH5, UBAP1L, UTP4, ZNF525, SMG1, DIP2C, ERICH5, ZNF462, NISCH, PGS1, THRB, XPO6, PARP1, RAB23, EPC1, DNMBP, MRTO4, DCTN1, UBA2, URB2, DHODH, ZNF589, SETMAR, NADK, VTA1, CCDC25, ATP2A1, TRIM40, HNRNPH3, ZNF493, CUL5, ZNF334, SPTBN2, GBA2, ITPKA, SYT7, NCR3LG1, USP40, L2HGDH, TEF, RPAP2, RIOK2, PDCD11, LARGE1, PLCD3, ZNF517, LRATD2, IRF2BP1, RXRA, LYZ, JRK, RIMS3, ERMAP, SYT5, NABP2, CARS2, SYTL3, PTK2B, KMT2D, MTHFR, MCM3, MNX1, WWC3, GAS2, VAC14, RASD2, FHOD1, VSNL1, RECQL4, ZNF74, KRT15, USP13, G6PC1, XPC, POLG2, MTARC1, DNAJC5, SVIL, ATIC, FPGT, PMS1, SZT2, CASP8AP2, CLBA1, AIMP2, ADISSP, HIPK2, RPUSD1, ARHGEF37, EBAG9, BMP8A, ZNF618, PCM1, CEP192, MIDEAS, ASTN2, FRAT2, TLR3, CP, TBCC, KMT2B, MSANTD2, ZNF302, RCBTB1, MGME1, ZBTB40, SNX17, RSAD1, ALMS1, DENND1C, AKR1C3, KDM4B, BSCL2, NLRP6, ZCCHC24, SLC17A4, ZSCAN25, DYNC1H1, MOCOS, BCL11A, POLR1B, SH3BP4, SHISAL1, TAB1, SLC24A1, FASN, CNOT10, ACMSD, SBNO1, ABCE1, KIFC3, KAT14, CDK4, CBX7, PLA2G4F, ACP6, CAD, SNX19, DNAAF5, SGSM2, ZNF92, ZDHHC23, HEATR3, ARHGAP35, FEM1A, MIER3, MT1G, GSTA2, RCN2, CD1D, GCLC, TNFSF10, FMO4, MIS12, IQCE, DIPK1A, RBM43, MYO9B, LTO1, CEP164, USP19, TCEANC2, VNN2, POLR3B, DNAJC14, BAP1, PLXNA1, ZNF226, ZNF28, ZNF75A, IRAK1BP1, SRPRB, SELENOP, CALML4, GATM, MRPL53, C8orf33, OARD1, MTARC2, IMPACT, CACNA1D, RIN2, CDIN1, TTC21B, FBXL18, TMEM79, VPS13D, FASTK, TMEM117, TRAK2, STAMBPL1, APOL3, CUL3, HES1, RHOBTB1, KLHL26, SLC25A42, OBSCN, DBNDD2, PPIL1, FBXO41, PPFIA4, VANGL1, ABCD1, MTMR4, POLR2A, WDTC1, ZNF558, NBPF1, ZNF391, AFG3L2, SLC46A1, SLC45A3, PPM1H, P3H4, NUP42, NBEAL2, EML3, RGL4, FSAF1, PLBD1, DOCK6, CA3, CARD8, ASL, DNAH3, ZNF132, MTERF2, ZFHX3, MBD3, TRPM4, ARHGAP45, KPNB1, CCT4, MAST2, ZC3H4, FERMT1, IBA57, ADGRL1, ZC3H8, ABCB11, TTL, RCOR2, TRMT61A, MYRF, ELFN2, SMIM30, WDR81, TNPO1, ZNF518A, IPO13, CPLANE1, ZSCAN31, ENKUR, XKR8, TOR3A, BRF1, INTS8, TUBGCP5, PEX12, GTF2H1, SMIM32, POMGNT2, GALNS, ZNF561, WASF2, AMIGO1, AP4S1, ZDHHC14, PPIP5K1, CCDC127, IL18BP, HPX, APC2, CRYGS, ANAPC2, ASF1A, ACOX2, GNPAT, ANKFY1, FSBP, SAMD9L, MLLT10, SEMA6C, TXLNA, UVSSA, KNOP1, BRAT1, GTPBP3, MTCL2, DDI2, NIPAL3, PRKAR2A, GRAMD1B, TEX2, METTL17, BCS1L, PSRC1, ATP6V0A1, ALG14, PLD1, COA7, PEX1, SH3RF2, ACO2, ZNF496, RMDN1, SIPA1L2, SYTL5, MINK1, SRRD, ZBED5, TRIM35, DOCK1, NT5E, ITPKB, H6PD, SH3PXD2A, ZCCHC3, GTF2H2C, UBE3C, VPS37B, C1orf226, COP1, DOP1A, MID1IP1, CD58, NBPF12, PITX2, ARHGEF17, SDSL, LRP4, CCNO, UNC13B, ZNF708, RUSC2, ELMOD3, TUBA1B, NAPSA, ALDH5A1, RNF31, RNF213, PKP2, ZKSCAN3, TCHP, IPO5, TOPORS, NFAT5, IQCN, PLPBP, SLC2A2, AP5B1, ZNF512B, CCNE2, RCN3, RNF227, ZNF283, NBEAL1, RAB3GAP2, LIPT2, GRK6, FCHSD1, ATL1, MATCAP1, HOOK2, ATP11A, WASHC2C, SRXN1, MYOM1, AMACR, PCSK7, NEURL4, CDK20, CCN4, TRANK1, MUC6, SLC25A46, RECQL, LRRC3, SLC35B4, MTERF1, WDR53, PLXNB1, PNPO, GSTO2, CCT6A, SNX7, SPDL1, BCAR3, METTL13, VNN1, LHFPL4, CHTF8, ABCB6, CBX6, GPR35, PELP1, LTB4R2, NUP133, IL17RE, CRACD, UTP3, EEPD1, ADCY9, TMEM80, NHSL3, ENTPD6, TANGO2, RAB11FIP4, KANK1, ATP7B, RNF144A, DNASE1, TNS2, MYO18A, RFX5, GPRIN3, GAB2, SLC35D1, SCAMP5, CHN2, VARS2, ZNF350, UCP3, MIGA2, CCT2, CDCA2, SSX2IP, MYBPC1, SRSF1, TTLL10, MIEF1, ADAMTS14, TXLNG, ZNF37A, CLUH, C9orf85, NIPAL1, LAMA1, ABCA3, CWC27, LMNTD2, SYTL2, UNC5D, WNK2, RNF170, FGFR3, RSKR, ZBTB47, TAOK2, FAM53B, ZDBF2, DKC1, ZBED1, CCNF, AMD1, RORC, ABCB10, DDX20, MT1E, TSLIG3A, TRIM41, TNS3, PRR5L, RABL6, PDXP, SFI1, HCN4, MREG, HEATR5A, DOP1B, SAMD9, HSPA8, MSL3, FRY, MALT1, ZNF35, SHROOM1, ARB2A, HAUS6, CYB561A3, PHETA1, ASB13, KIF1C, EPHA1, HEATR1, CCDC85C, KREMEN1, ZBTB7B, FRAT1, COL5A3, FADD, NDOR1, INTS15, COA1, UBR4, MT1M, NID2, TACC3, SCAP, DNAH1, YEATS2, CPNE2, LETM1, ADH6, SPTLC3, SETDB2, LONRF2, SIGMAR1, GPAT3, FBH1, NOL10, ZNF891, ACTR1B, DYNLL1, ANAPC1, VWA5A, MAB21L3, SYBU, JMJD7-PLA2G4B, PRR12, AXL, GPR180, NCOA5, POT1, CCDC93, FRRS1, VWA8, ZBTB39, DNAAF2, NR1I2, ZNF510, SLC39A13, CASP6, HYDIN, ZNF692, BCDIN3D, HTATSF1, BTAF1, SACK1F, VPS52, PTPN18, BCL2L15, YAE1, TDRD7, PCYOX1L, NACC1, TRAPPC10, NGRN, ALG12, VLDLR, LPIN3, ZNF319, SACK1E, OSBPL5, CCDC57, MIB2, NNAT, STARD7, TLN2, CYP26B1, SDR42E1, KIF16B, LYSMD4, ACOT11, HDHD5, TRAF5, COLGALT2, PFKFB4, PYCR3, CHST6, ALKBH8, ALDH3A2, SLC38A9, FAM177B, ZNF112, NIBAN2, MLH3, MATN2, NIF3L1, PATZ1, ZNF24, MORN1, FSIP2, TMCC1, IRAK4, BMP4, RFC4, GPAM, COG8, ZNF232, MEP1A, SDC3, VTI1B, PLEKHG4, B3GNT6, NPR2, ENPP3, DDO, IFFO2, POP1, ZNF646, PCSK6, ZNF823, ELP1, PLAC9, NDUFS1, ANO4, WRNIP1, MAST3, PRKAB2, DCST2, TSPAN17, SP5, SLC19A1, DCHS1, OLFM2, OMA1, FRK, TIMELESS, RDH13, NIPAL2, TYRO3, SLC1A1, NGEF, HMBS, ADAT3, TMEM250, SOCS7, TRA2B, RNF14, NR2C2, PITPNM1, TTC13, DHX37, ZNF658, ENOX2, POLRMT, LRRC8D, ENOSF1, DNHD1, LRRK1, TSSK6, TCFL5, MRS2, MASP2, SAXO6, ROGDI, MAP3K21, ZNF57, SOX13, CCDC142, IFIT3, RABGAP1L, CNTRL, VDAC3, KNL1, TECPR2, RAG1, EIF2B3, BBS2, AMH, AP3S2, SSH1, SIGLEC15, ADCY6, TEP1, TTYH3, CDC23, FOXK1, AGMAT, ABL1, STK17A, RANBP6, MED22, SCRN3, CHP2, AADAC, HDAC11, DTX4, MCUB, RNF43, ZNF544, ITGA10, B4GALNT3, EHBP1L1, ZFYVE9, ZNF623, TNRC6B, TAGLN, PRX, NAA40, TMEM185B, KATNIP, GOLGA1, TMCO4, CNNM3, MYOM2, SLC35E2B, SH3RF3, HNF4A, ARMCX4, SIRT5, PLEKHM2, POLI, PPP1R9A, PPP1R9B, CCDC121, FASTKD5, TCOF1, WDR35, ARHGAP44, TMEM102, RAP1GAP2, NOTCH1, SLC3A1, TENM2, DUSP3, NR1I3, AGAP3, CHD3, HBP1, KIF13A, GUCY2C, CAMTA2, DGCR8, INPP5J, SLC38A12, SLC25A19, ZNF710, MTNAP1, MAPK13, HIF1AN, CEP20, CLRN3, IGF1R, NAT1, BEST1, SKI, EXTL2, USP20, LYRM7, DENND11, HTR6, RRP1B, TP53INP1, TIGD2, ZNF41, FBXL19, RNF123, TBC1D16, ADAM22, C17orf75, COX19, SH3BP5L, B3GALT5, MYH15, DAB2IP, RTL10, ZNF142, TNNI1, ASTE1, GLE1, ZBED8, SLC25A15, CD36, GNA11, C4orf36, DHX32, ENGASE, CFI, DCBLD1, PPP1R3D, KRCC1, C8orf74, WDR5, ALDOB, MAPK8IP3, P2RY2, CGRRF1, GRAMD2A, DISP2, ARHGEF38, TUBA3D, PPID, ZNF282, SAMM50, ZFP62, STAMBP, RTL6, C1orf162, PUS3, PPP1R12C, DEPDC4, CHERP, WDR12, FLNB, ZNF311, PRDM16, B3GALT6, MYH7B, CRYBG3, PACS2, INTS1, AMER1, GDI2, OTUD7A, BRPF3, RILPL1, MFAP3, GALNT11, CCDC51, RAPSN, TWNK, EME2, RSPH4A, ANKRD49, SLC30A2, CLMN, LTBP3, METTL3, ADH4, LRRC14, PTCH1, ARMC6, SLC43A2, NDUFC2, PPP6R1, YKT6, ZBTB37, TBC1D7, POLM, ZNF417, MTREX, HERC2, ETAA1, THUMPD3, CHUK
Column: ppat.1008851.s008.xlsx-Down_aafA_sig_P_val_0_05-GeneSymbol

Genes (618): HERC2, TNF, CXCL5, SRSF5, CNN3, PLA2G4F, HLA-F, LAMTOR3, NCR3LG1, FOXA1, CD2AP, EPHA1, ATF3, MSMO1, SNX29, PLEKHG2, CXCL6, GLO1, GALNT1, SLC36A1, BBC3, RHOC, TBCD, CRABP2, PRMT6, GUK1, PLA2R1, DSTN, CDC50A, UBALD2, RASSF5, C17orf67, MTPN, RARRES1, VPS26A, LAMC1, MAP1LC3B, SOX9, ZNF629, STIM1, EME2, ACO2, IL17C, CCNG2, IRAK2, HIF1AN, WEE1, MARCKS, S100A16, ZC3H7B, RPS19, PCSK7, MAVS, LHFPL4, WIPF3, MBNL2, BNIP5, MYO1A, SLC9A3, PRDX3, UBTF, LGALS1, SDC4, CXCL1, SCD, FOXO1, SARAF, GPR87, ZFP36, LAMTOR5, ALDOA, LYPLA1, RAD21, TGIF2, UNC5B, GARNL3, TIMM17B, AREG, ELOVL5, RND1, TNFSF9, LURAP1L, SERPINA3, FXYD3, IL32, SCAND1, KLF5, SDCBP, RNF7, ZFP36L1, DEK, ENO2, MAT2B, TRIM31, UBAC2, CAMLG, NBEAL2, FIS1, NFKBID, LRP5, OAZ1, TSTD1, ZFAND6, UBA7, SLC6A12, KANK1, ACOX2, SACK1E, CMPK1, ZNHIT1, UAP1L1, CLCN2, YOD1, GLYCTK, EDN2, BST2, LOC102724428, TRAFD1, BDKRB2, TMCC3, ZNF48, HNF4A, UBE2B, RPL18, MMP14, EREG, TMCC1, WASHC2C, MRPL14, PDK4, ZNF544, LY6E, ENC1, PERP, NUB1, TMBIM1, SEMA6A, MTMR10, PRAP1, MAP3K8, YPEL3, ANAPC11, NOCT, DPM3, DUSP5, ELP1, HS3ST1, C5orf15, TSPAN13, GABARAPL2, RNF138, FAM107B, NOS2, MYBBP1A, DYNC1H1, BBLN, MIEF1, ERG28, TNIP1, ACER2, PIM1, IER5, BMP4, ABHD6, STARD4, CTSD, S100A6, ZFP62, CCNC, TFF3, FBXO41, CYP1A1, MFHAS1, EPPK1, ENGASE, POLR1A, BLTP2, KLK1, MIEN1, PBX4, IMPA1, MEGF8, CDKN1C, ELFN2, FYCO1, MALT1, EXOC7, ARL6IP5, GRAMD2A, IRF1, RIPK2, IER3, ARL6IP1, CCDC28A, RNF213, WASL, CDKN2A, GSTP1, CXCL3, ZC3H12A, ZC3H12C, LMO7, SEC24D, CDA, DUOXA1, BTG2, IRS1, TNFAIP3, SLC35D1, HSD17B12, CSF1, PRR13, ACACB, TNFAIP8, MTHFR, GPX4, C1orf116, NSD1, SEC24C, C8G, HBEGF, SELENOK, NIPSNAP2, SCAMP5, STX10, NFKBIZ, PPP3R1, PEAK1, MAPK3, MCM3AP, ITPR3, BAD, DIRAS2, SLC2A6, PPDPF, ERRFI1, XPO6, CSF2, ZC3H8, DOP1B, REG4, RTL8C, H1-2, HLA-B, B4GALT1, BAZ1A, FBXO32, SUCLG2, MVB12A, NEURL3, MBIP, ZNF217, ARRDC3, NFKBIA, DDAH2, CYLD, CLDN15, REL, KIF13A, MYZAP, GLUL, PI4KA, H3-3B, FAM43A, TRIB2, RNF123, PPP1R14D, GALNT10, ZNF462, CCNI, PTP4A1, RAB14, CLIC3, MICAL2, RAP2C, LTB, SAV1, NCOA7, FAM131B, PCDH1, LMAN1, VAC14, POMGNT2, CDK7, ARRB1, ESRP2, FBH1, SELENOW, TNFAIP2, NUDT8, MTOR, WNK2, RAB5A, DDX51, VPS28, POLR3H, LY75, TPD52, SVIL, GPR17, BIRC3, ACACA, ITPRIPL2, CHAC1, ENOSF1, LIMD1, SRXN1, KDELR2, SLFN5, FKBP2, TNRC6A, ANKRD22, AFG3L2, MCU, SSUH2, BCL3, BCL10, ABHD15, MZT2B, RPUSD1, NFKB2, MKRN1, SCOC, BNIP3L, MICB, EVPL, SLCO1B3, RNF39, RALY, SMIM22, PCK1, RPS28, LETM1, AGAP1, RNF43, STAT5A, SLC35A3, GFPT1, ICAM5, CD164, THAP1, PRKAR1A, UBE2H, TMED3, MYO18A, HMGCS1, IL1A, TWNK, HILPDA, SEC24A, TBC1D15, MRPL41, TNFRSF9, ISX, DDIT3, HECTD1, CAMK2D, PARD6B, ATP8B2, CCDC85C, P2RY2, INAFM1, CDC42BPB, CXCL8, RASAL2, KSR1, GUCA2A, TPRA1, SH3RF2, BOP1, RHOV, RECQL5, HSPA1A, ANG, ZNF57, HMGB2, SCAP, CST3, H2AC6, CXCL2, CARD19, RAB9A, IL1B, WNT7B, NAMPT, GRINA, PRRC1, PTPN3, WBP2, CCL20, TRIP10, MOB1A, H6PD, CARHSP1, SIPA1, IRAK1, NABP1, G0S2, VPS37D, TNS3, LAPTM4A, TOMM40L, PNRC1, MAFF, SCAMP1, MAT2A, CITED4, XYLB, TBC1D9B, KRT15, DUOXA2, NICOL1, SLC27A4, TMEM238, BHLHE40, CLIC4, TMEM208, CIB1, CLEC2D, MAX, PRR5L, JRK, NOP9, ARFGAP3, ANP32E, CLUH, GSKIP, TIPARP, TMPRSS2, CLDN12, PLEKHA2, ATP11A, COX6A1, ACOT11, MTCL2, MZT2A, HMGCR, NLRP6, TSC22D3, NUCKS1, MAB21L3, C11orf86, ACTR6, CCL2, RPL28, LZTR1, MAN2A2, WSCD1, SPINT2, CEBPA, DCAF15, PLXNB1, RHOB, SH3TC2, C12orf75, TBC1D14, DHX37, RAB1A, PPP1R15A, MMD, RHOG, ARF1, SLC7A5, TRAM2, MRPL23, DMBT1, S100A14, SLC46A1, PLEKHS1, LARP1, TSPO, ARL5B, STRIP1, TLN2, BOK, SERF2, RCAN1, EDC3, PPFIBP2, COPE, LDAF1, PIK3IP1, MB21D2, ZNF608, TMEM185B, ATP6V1G1, RAB8B, CYBA, TMEM63A, CPEB3, DCTN1, CDC42EP2, CEBPD, IL12RB1, SLC30A2, TRIM16, CAV2, ATP6AP2, SLC4A2, SDHD, NCEH1, DGKD, ANKFY1, BSG, PSD4, B4GAT1, AK6, BABAM1, STOM, VWA2, PIK3R1, HES4, CLDN4, POLR1H, PHPT1, IVNS1ABP, IQCE, VAMP5, TMED2, RTL6, NFKB1, PTBP3, IDI1, ZNF445, LRP4, TOMM40, RAP1A, ATP1B1, ZNF780B, HLA-A, BPGM, AP3D1, IER3IP1, CNNM1, LDLR, PHLDB2, BIK, BRI3, DUOX2, PPP1CB, C2CD4A, ASB13, RABAC1, ZNF384, CSRNP2, CDV3, MMP24OS, PELI1, TCIM, FGFR3, POLRMT, C2orf72, TMEM256, CYP26B1, TIFA, NFKBIE, NCCRP1, PLXNA1, SERTAD2, PLAU, INO80C, SGK2, PGBD2, TMEM135, SGK1, PLB1, TUBAL3, PRSS22, TM9SF3, PDLIM4, PHACTR2, FUOM, TEP1, SNX19, MYADM, JUNB, ABR, NUP210, TRAPPC10, PMAIP1, EPS8, CPD, CDC42EP5, SYK, FRRS1, PLEKHA6, GNG12, NNAT, ETS1, SLC43A2, HSPA1B, LARGE1, CX3CL1, HPS6, OTUB2, TVP23B, H1-10, PML, IFNGR2, BAIAP2L2, RPS6KA4, AKAP1, DAGLA, HCN4, ICAM1, DUSP10, TNFRSF11A, C2CD4B, BCR, EIF4A2, EBP, DRD1, FAM117B, SLC45A3, CLCN7, ABCE1, RRAS, BID
Column: ppat.1008851.s009.xlsx-Sig_genes_Ileum-GeneID
Caption: a trend observed for all E. coli pathotypes or strains assessed (S1B Fig, S1and **S2**)  Differentially Expressed Gene Signature in HIEs.(XLSX)  Click here for additional data file

Genes (626): NOCT, DSTN, CLDN4, ZNF544, PPFIBP2, ZFP36, TWNK, CCDC85C, MARCKS, TNFSF9, DMBT1, NUDT8, CXCL2, MYO1A, ATF3, RHOV, ARL6IP5, DPM3, NFKBIE, PRDX3, IL32, PLXNA1, CDK7, CSF2, TGIF2, BTG2, ZC3H12C, H1-10, MT-CO2, TOMM40, SGK1, ZNF608, EIF4A2, PIK3IP1, ESRP2, PHPT1, POLR1A, STAT5A, MAT2A, PPP1R14D, SGK2, LARGE1, UBA7, RECQL5, WASHC2C, ARL6IP1, TRAM2, S100A6, CLIC4, TRIB2, TNFAIP8, TIFA, SERTAD2, PDK4, HLA-B, BAZ1A, ZFAND6, CDA, BID, NCR3LG1, RIPK2, LGALS1, MAB21L3, RPS19, SDC4, KDELR2, RABAC1, EME2, FXYD3, ZC3H8, DUSP10, CYP26B1, HBEGF, GLYCTK, BDKRB2, FBXO41, YPEL3, IRS1, XPO6, C5orf15, LIMD1, IL1B, ANP32E, PML, GPR87, MAFF, EVPL, TNFRSF9, ALDOA, HMGCS1, MBIP, CLCN2, UBAC2, ABR, RRAS, PRR13, VPS26A, GLUL, POLRMT, MRPL14, SH3RF2, CXCL1, IER3IP1, REG4, MAP3K8, DUOXA2, ZNF384, EXOC7, PPP1CB, TNRC6A, RASSF5, CCNC, MOB1A, RNF123, ABCE1, TMEM238, RTL6, ACTR6, CEBPD, TMEM185B, RASAL2, MICB, TBCD, MAPK3, KSR1, VAC14, HSD17B12, GRINA, ANAPC11, PRKAR1A, MVB12A, ISX, JUNB, HPS6, CARHSP1, ITPRIPL2, PTP4A1, CCNG2, BBLN, PELI1, GFPT1, BCL3, DUOXA1, ACER2, RND1, MCU, SUCLG2, HSPA1A, CCL2, NFKBID, PDLIM4, C2CD4B, CTSD, PIK3R1, RALY, CARD19, GSKIP, SLFN5, GLO1, SCD, BST2, PGBD2, BOP1, ACACB, BABAM1, ATP6V1G1, HECTD1, ZNF445, TRIM16, ATP8B2, STIM1, BNIP5, CDV3, NBEAL2, CXCL8, TM9SF3, SYK, AP3D1, MSMO1, IER5, TNFAIP3, TSTD1, NCOA7, SCAND1, LY6E, RCAN1, BMP4, FAM43A, CLCN7, LHFPL4, CPEB3, SLC35A3, EDC3, BAD, ACO2, C17orf67, SELENOK, TPRA1, CLIC3, BPGM, SEC24A, BCR, HILPDA, ELP1, MAP1LC3B, NOP9, SLCO1B3, TMBIM1, SELENOW, SH3TC2, HES4, NLRP6, TLN2, MMP14, DDIT3, WNT7B, WBP2, SLC43A2, SLC9A3, CAMK2D, ELOVL5, SLC30A2, PLEKHG2, MMP24OS, CD164, SLC27A4, RAB9A, HMGCR, WSCD1, TSPO, TBC1D14, MYBBP1A, BLTP2, ETS1, PNRC1, REL, CYP1A1, RNF43, PTBP3, PBX4, KIF13A, INAFM1, CCL20, IDI1, MYADM, ASB13, ATP1B1, SIPA1, TBC1D9B, PIM1, IFNGR2, MYO18A, IER3, ZNF217, LRP5, TSC22D3, SLC46A1, IMPA1, DRD1, PRAP1, CXCL5, TEP1, RNF39, RAP1A, CCDC28A, HERC2, RARRES1, GALNT10, RPL18, ATP11A, EPS8, MZT2B, CST3, POLR3H, MZT2A, ARFGAP3, RHOC, CAMLG, PRR5L, DCAF15, NFKBIZ, NAMPT, MIEF1, IRF1, NFKB1, FOXA1, CYBA, TRAFD1, SLC45A3, S100A16, MT-ND2, DUSP5, DYNC1H1, SLC4A2, CLDN12, GPX4, TSPAN13, PCDH1, SLC35D1, MICAL2, GUK1, BHLHE40, TNS3, MYZAP, THAP1, MFHAS1, ANG, NUCKS1, RPL28, MTCL2, DAGLA, PCSK7, STARD4, GUCA2A, RPS28, PLEKHS1, TMED3, FAM131B, GARNL3, NEURL3, EREG, C2CD4A, ANKRD22, AGAP1, PPP3R1, NABP1, ITPR3, VAMP5, ZFP36L1, FUOM, HNF4A, TMCC3, ERG28, PLEKHA6, H2AC6, C12orf75, CD2AP, SCAMP5, MMD, RAP2C, SLC36A1, TIPARP, COX6A1, ENC1, TPD52, CDC42EP2, EPPK1, XYLB, TMPRSS2, CITED4, PERP, B4GAT1, PLEKHA2, RNF213, P2RY2, PRRC1, G0S2, CYLD, C8G, FBH1, MTMR10, CDC50A, PRSS22, NUB1, LYPLA1, KLK1, ENGASE, ZNF629, TNFRSF11A, JRK, RPUSD1, BIRC3, STX10, PSD4, CXCL6, SLC7A5, IQCE, SERPINA3, WEE1, MT-ND4L, TMCC1, FIS1, EDN2, PMAIP1, ICAM5, CCNI, FGFR3, NICOL1, AFG3L2, TBC1D15, LAMC1, UAP1L1, CEBPA, PLA2R1, HMGB2, H1-2, SMIM22, STOM, TUBAL3, TCIM, PLXNB1, RAB8B, FRRS1, MCM3AP, GNG12, TNIP1, PLA2G4F, CLUH, UNC5B, CAV2, CRABP2, TMEM208, DCTN1, ERRFI1, OAZ1, RPS6KA4, HLA-A, FAM107B, KANK1, ELFN2, SOD2, PTPN3, RAB1A, SDHD, RTL8C, ATP6AP2, GABARAPL2, LMO7, FYCO1, POMGNT2, ACACA, MAX, RNF138, SEMA6A, CDKN1C, TVP23B, MRPL41, PEAK1, SCOC, CLDN15, ABHD15, NFKBIA, S100A14, AKAP1, SOX9, LDLR, TMEM135, MAT2B, SRSF5, TMEM256, TRIM31, BNIP3L, KRT15, CNN3, SSUH2, C1orf116, KLF5, CPD, COPE, MBNL2, VWA2, SCAP, BSG, SEC24C, B4GALT1, SDCBP, ARRDC3, MB21D2, YOD1, TNFAIP2, RAB14, SERF2, TRIP10, WASL, CIB1, BOK, PRMT6, SAV1, PARD6B, PLAU, BRI3, ACOX2, CLEC2D, IVNS1ABP, GALNT1, MKRN1, EPHA1, GPR17, INO80C, SEC24D, SARAF, POLR1H, RAD21, ENO2, VPS37D, EBP, NIPSNAP2, LARP1, OTUB2, MRPL23, CXCL3, NSD1, DUOX2, LTB, UBALD2, IRAK1, MT-ND3, BAIAP2L2, MTOR, FBXO32, LY75, H3-3B, MAVS, RHOB, ZFP62, PI4KA, NFKB2, GRAMD2A, SPINT2, HCN4, CSRNP2, C11orf86, UBE2B, ZNF57, CNNM1, LURAP1L, ICAM1, HSPA1B, ARF1, MALT1, WIPF3, MT-CYB, CHAC1, MT-ATP6, PHLDB2, BIK, MT-CO3, MAN2A2, PLB1, HIF1AN, NUP210, ZC3H12A, NOS2, PPDPF, LDAF1, ZNF462, DGKD, ZC3H7B, FAM117B, HS3ST1, DDAH2, ANKFY1, IL17C, ABHD6, CX3CL1, UBE2H, SCAMP1, ZNF48, HLA-F, PHACTR2, BBC3, MT-ND4, RHOG, DHX37, H6PD, DDX51, LMAN1, ENOSF1, PCK1, ARRB1, FOXO1, CDKN2A, MIEN1, SLC6A12, CMPK1, RAB5A, RNF7, NCEH1, MTPN, IRAK2, SNX29, IL1A, GSTP1, LAMTOR3, NCCRP1, TRAPPC10, LETM1, VPS28, PPP1R15A, LAPTM4A, ZNHIT1, DEK, DOP1B, LRP4, FKBP2, MTHFR, SACK1E, DIRAS2, MEGF8, CSF1, TNF, NNAT, UBTF, SRXN1, AREG, TIMM17B, ACOT11, SNX19, CDC42EP5, C2orf72, TFF3, TMEM63A, TMED2, SVIL, LAMTOR5, STRIP1, LZTR1, AK6, SLC2A6, BCL10, TOMM40L, ARL5B, ZNF780B, IL12RB1, WNK2, CDC42BPB
Column: ppat.1008851.s009.xlsx-Sig_genes_Ileum-GeneSymbol
Caption: a trend observed for all E. coli pathotypes or strains assessed (S1B Fig, S1and **S2**)  Differentially Expressed Gene Signature in HIEs.(XLSX)  Click here for additional data file

Paper: PMC7553275 (part 7 of 8)
